Paper: PMC6160699 (part 1 of 3)
Source: Rummagene, which extracts columns of genes from supplementary tables. Genes are given as human symbols even where the study used another organism, and not in the table's order.

Column: MGG3-6-739-s003.xlsx-Step1_2_Proband_s_cousin__IV2-Gene
Caption: 420 (one X‐linked and 419 autosomal) variants in common were obtained (Supporting Information Table **S2**)  Click here for additional data file
Genes (2476): A2M, A2ML1, A4GALT, AAAS, AAGAB, AARS1, AARS2, AATF, ABAT, ABCA1, ABCA12, ABCA3, ABCA4, ABCB1, ABCB11, ABCB4, ABCB6, ABCC1, ABCC11, ABCC2, ABCC6, ABCC8, ABCC9, ABCD1, ABCD3, ABCD4, ABCG2, ABCG8, ABHD12, ABHD5, ABL1, ABO, ACACA, ACAD9, ACADL, ACADS, ACAN, ACAT1, ACAT2, ACBD5, ACE, ACE2, ACHE, ACO2, ACOX1, ACP2, ACP6, ACR, ACSF3, ACTA1, ACTG1, ACTG2, ACTN1, ACTN2, ACTN3, ACTN4, ACVR1, ACVR1B, ACVR2B, ADA, ADA2, ADAMTS10, ADAMTS13, ADAMTS17, ADAMTS18, ADAMTS2, ADAMTSL2, ADAMTSL4, ADAR, ADCY1, ADCY10, ADCY5, ADCY6, ADD1, ADD3, ADGRA3, ADGRG1, ADGRV1, ADH1B, ADH1C, ADK, ADNP, ADRA2B, ADRA2C, ADRB1, ADRB2, ADRB3, AFG3L2, AFP, AGA, AGBL1, AGL, AGPAT2, AGPS, AGRN, AGT, AGTR1, AGXT, AHCY, AHDC1, AICDA, AIP, AIPL1, AK1, AK2, AKAP3, AKAP9, AKR1C4, AKR1D1, AKT1, AKT2, ALB, ALDH3A2, ALDH4A1, ALDH5A1, ALDH6A1, ALDH7A1, ALDOB, ALG1, ALG3, ALG6, ALG8, ALG9, ALK, ALMS1, ALOX12B, ALOX5AP, ALOXE3, ALPK3, ALPL, ALS2, ALX3, ALX4, AMACR, AMH, AMN, AMPD2, AMPD3, ANGPTL3, ANGPTL4, ANK1, ANK3, ANKH, ANKK1, ANKLE2, ANKRD11, ANKRD26, ANKS6, ANLN, ANO10, ANO3, ANO5, ANOS1, ANTXR1, ANTXR2, ANXA5, AP2S1, AP3B1, AP4E1, AP4M1, APBB2, APC, APCDD1, APCS, APIP, APOA2, APOA5, APOB, APOC3, APOL1, APOL2, APOL4, APTX, AQP2, AQP3, AQP7, AR, ARFGEF2, ARHGAP26, ARHGAP31, ARHGEF10, ARHGEF15, ARID1B, ARID3B, ARMC5, ARNT2, ARSA, ARSB, ARSI, ARSL, ART4, ARVCF, ASAH1, ASB10, ASCL1, ASL, ASNS, ASPH, ASPM, ASPN, ASPNAT, ASXL1, ASXL3, ATF6, ATG16L1, ATG9B, ATIC, ATL1, ATM, ATN1, ATP10A, ATP13A2, ATP13A4, ATP1A3, ATP2A1, ATP2B2, ATP2B3, ATP2B4, ATP2C1, ATP5F1A, ATP6AP1, ATP6AP2, ATP6V0A2, ATP6V0A4, ATP6V1B1, ATP7A, ATP7B, ATP8A2, ATP8B1, ATR, ATXN1, ATXN2, ATXN3, ATXN7, AURKA, AURKC, AVPR1A, AXIN1, AXIN2, B3GALNT2, B3GAT3, B3GLCT, B3GNT2, B4GALNT1, B4GALT7, B4GAT1, B9D1, B9D2, BAAT, BAG3, BANK1, BAP1, BARD1, BAX, BBOF1, BBS1, BBS12, BBS2, BBS4, BBS5, BBS7, BBS9, BCAM, BCAT1, BCKDHA, BCKDK, BCL10, BCL6, BCL7A, BCL9, BCO1, BCOR, BCR, BCS1L, BDNF, BEAN1, BEST1, BFSP1, BFSP2, BHLHA9, BHLHE40, BICC1, BICD2, BIN1, BLK, BLM, BLNK, BLOC1S3, BMERB1, BMP2, BMP4, BMPER, BMS1, BRAF, BRAT1, BRCA1, BRCA2, BRF1, BRIP1, BRWD3, BSG, BSN, BSND, BTD, BTNL2, BUB1B, C17orf78, C19orf12, C1QA, C1QB, C1QC, C1R, C2CD3, C3, C5, C6, C7, C8A, C8B, C9orf72, CA8, CABP2, CACNA1A, CACNA1B, CACNA1C, CACNA1D, CACNA1H, CACNA1S, CACNA2D4, CACNB2, CACNB4, CAD, CALCR, CALD1, CALM1, CALR, CALR3, CAMTA1, CANT1, CAPN10, CAPN3, CARD11, CARD14, CARS2, CASP12, CASP8, CASQ2, CASR, CAT, CATSPER1, CAV3, CBS, CBX2, CC2D1A, CC2D2A, CCDC22, CCDC28B, CCDC33, CCDC40, CCDC50, CCDC78, CCDC88C, CCL2, CCND1, CCNO, CCNQ, CCR2, CCR5, CCT5, CD151, CD19, CD207, CD244, CD27, CD2AP, CD320, CD36, CD3G, CD4, CD40, CD44, CD79B, CD82, CD96, CDAN1, CDCA7L, CDH13, CDH15, CDH23, CDH3, CDH9, CDHR1, CDHR2, CDIN1, CDK5RAP2, CDKN1B, CDKN2A, CDON, CDSN, CDT1, CEACAM16, CEBPA, CENPF, CENPP, CENPU, CEP120, CEP152, CEP164, CEP19, CEP290, CEP41, CEP43, CEP63, CEP83, CERKL, CERS3, CERT1, CES1, CETP, CFAP298, CFAP410, CFAP53, CFB, CFD, CFH, CFHR5, CFI, CFL2, CFTR, CHAT, CHCHD2, CHD1L, CHD2, CHD8, CHI3L1, CHIT1, CHMP1A, CHMP2B, CHMP4B, CHN1, CHRNA1, CHRNA3, CHRNA4, CHRNA7, CHRNB2, CHRND, CHRNG, CHSY1, CIAPIN1, CIDEC, CIITA, CILP, CKAP2L, CLCN1, CLCN2, CLCN7, CLCNKA, CLCNKB, CLDN1, CLDN23, CLDN4, CLEC4M, CLIC5, CLMP, CLN5, CLTCL1, CLU, CMPK1, CNBP, CNGB1, CNGB3, CNKSR3, CNNM2, CNOT9, CNTN1, CNTN2, CNTN3, CNTN5, CNTNAP1, CNTNAP2, COA6, COA8, COASY, COCH, COG1, COG4, COG5, COG6, COL10A1, COL11A1, COL11A2, COL12A1, COL13A1, COL17A1, COL18A1, COL1A1, COL1A2, COL27A1, COL2A1, COL3A1, COL4A1, COL4A2, COL4A3, COL4A4, COL4A5, COL4A6, COL5A1, COL5A2, COL6A1, COL6A2, COL6A3, COL7A1, COL8A2, COL9A1, COL9A2, COL9A3, COLEC11, COLEC12, COLQ, COMT, COQ2, COQ4, COQ7, COQ8A, COQ8B, CORIN, CORO1A, COX10, COX6B1, CP, CPA1, CPAP, CPN1, CPOX, CPS1, CPT1A, CPT2, CR1, CR2, CRADD, CRAT, CRB1, CRB2, CRBN, CREBBP, CRELD1, CRIPTO, CRLF1, CRPPA, CRTAP, CRYAA, CRYBA4, CRYBB2, CRYBB3, CRYGB, CRYGD, CRYM, CSF1R, CSF2RB, CSH1, CSN3, CST3, CSTA, CTC1, CTDP1, CTDSP2, CTHRC1, CTLA4, CTNS, CTSA, CTSB, CTSC, CTSF, CTSK, CUBN, CUL3, CUL7, CWF19L1, CX3CR1, CXCL12, CXCR1, CYB5R3, CYBA, CYC1, CYFIP1, CYP11B1, CYP11B2, CYP17A1, CYP19A1, CYP1B1, CYP21A2, CYP24A1, CYP2A6, CYP2B6, CYP2D6, CYP2R1, CYP4V2, D2HGDH, DAG1, DAGLA, DAOA, DARS1, DAZL, DBH, DBT, DCC, DCDC2, DCHS1, DCLRE1C, DCPS, DCTN5, DDB2, DDC, DDHD1, DDHD2, DDIT3, DDOST, DDR2, DDX11, DDX52, DDX59, DEAF1, DEK, DES, DGKD, DGKE, DHCR24, DHCR7, DHDDS, DHFR, DHRS11, DHTKD1, DIABLO, DIAPH2, DIAPH3, DICER1, DIP2B, DIS3L2, DISC1, DKC1, DLAT, DLC1, DLD, DLEC1, DLG3, DLL3, DMD, DMGDH, DMP1, DMPK, DMRT1, DMTF1, DMXL2, DNAAF1, DNAAF3, DNAAF4, DNAAF5, DNAH11, DNAH5, DNAH9, DNAI2, DNAJC13, DNAJC6, DNAL4, DNASE1, DNASE1L3, DNM1, DNM2, DNMT1, DNMT3A, DNMT3B, DOC2A, DOCK2, DOCK6, DOCK7, DOCK8, DOK7, DPAGT1, DPM2, DPP6, DPY19L2, DPYD, DPYSL5, DRC1, DRC2, DRC4, DRD2, DRD3, DRD4, DRD5, DSC2, DSC3, DSE, DSG2, DSG4, DSP, DSPP, DST, DSTYK, DTHD1, DTNA, DUOX2, DUOXA1, DUOXA2, DUSP6, DVL1, DYNC1H1, DYNC2H1, DYNC2I1, DYNC2I2, DYRK1A, DYSF, EARS2, EBP, ECEL1, ECHS1, EDAR, EDARADD, EDN1, EDNRA, EDNRB, EEF1A2, EEF2, EFEMP2, EFHC1, EGF, EGFR, EGLN1, EGR2, EHHADH, EHMT1, EIF2AK3, EIF2AK4, EIF2B3, EIF2B5, EIF4A3, EIF4G1, ELAVL4, ELN, ELP1, ELP4, EMC1, EMG1, EMP2, EN2, ENG, EOGT, EPCAM, EPG5, EPHA2, EPHB2, EPHX1, EPHX2, EPM2A, EPRS1, EPS8, EPX, ERCC1, ERCC4, ERCC6, ERCC6L2, ERCC8, ERMARD, ESCO2, ESPN, ESR1, ESRRB, ETFB, ETFDH, EVC, EVC2, EVPLL, EXOSC3, EXOSC8, EXPH5, EXT1, EXT2, EYA1, EYS, EZH2, F11, F12, F13A1, F13B, F2, F5, FA2H, FAAH, FAM110A, FAM111B, FAM161A, FAM161B, FAM193B, FAM20A, FAM20C, FAM50A, FAN1, FANCA, FANCC, FANCD2, FANCE, FANCI, FANCL, FARS2, FAS, FASN, FAT4, FBF1, FBLN1, FBLN5, FBN1, FBN2, FBP1, FBP2, FBXO17, FBXO38, FBXO7, FCGR1A, FCGR2A, FCGR2B, FCGR3A, FCGR3B, FDFT1, FECH, FERMT1, FERMT3, FFAR4, FGA, FGF20, FGF9, FGFR2, FGFR3, FGFR4, FGG, FIG4, FIGLA, FIP1L1, FKBP10, FKBP6, FKTN, FLCN, FLG, FLII, FLNB, FLNC, FLRT1, FLRT3, FLT3, FLT4, FLVCR2, FMN2, FMO3, FMO5, FN1, FOXC1, FOXD3, FOXE1, FOXI1, FOXP1, FOXP2, FOXRED1, FRAS1, FREM1, FREM2, FRMD7, FSCN2, FSHB, FSHR, FTCD, FTL, FUS, FUT1, FUT2, FUT3, FUT6, FUZ, FXN, FXYD2, FYCO1, FZD6, FZD9, FZR1, G6PC1, GAA, GABBR2, GABRA2, GABRA5, GABRA6, GABRB1, GABRB3, GABRD, GABRG2, GABRG3, GAD1, GAL, GALC, GALNS, GALNT12, GATA2, GATA3, GATA4, GATA6, GATM, GBA1, GBA2, GBE1, GCDH, GCH1, GCKR, GCLC, GCLM, GCNT2, GCSH, GDAP1, GDF3, GFER, GFI1, GFI1B, GFPT1, GGCX, GGNBP2, GGT1, GGTLC2, GH1, GHR, GHSR, GIGYF2, GIPR, GJA3, GJA5, GJB2, GJB3, GJB4, GJD2, GLB1, GLCCI1, GLDC, GLI2, GLI3, GLIS2, GLIS3, GLRB, GLUL, GLYAT, GM2A, GMPPB, GNA11, GNAI2, GNAI3, GNAO1, GNAQ, GNAS, GNAT2, GNB1L, GNB4, GNPAT, GNPTAB, GNRH1, GNS, GOLGA5, GOLGA6D, GORAB, GOSR2, GP1BA, GP6, GP9, GPC3, GPC6, GPD2, GPI, GPIHBP1, GPX1, GPX4, GRHL2, GRHL3, GRHPR, GRIA3, GRID1, GRID2, GRIN1, GRIN2B, GRIP1, GRK1, GRM1, GRM5, GRM6, GRXCR2, GSDME, GSTO1, GSTZ1, GTPBP3, GUCA1B, GUCY1A1, GUCY2C, GUCY2D, GUSB, GYG1, GYPA, GYPB, GYS1, GYS2, H6PD, HABP2, HACD1, HADH, HADHB, HAL, HAVCR1, HAX1, HBA2, HBB, HBG1, HBG2, HCFC1, HCN4, HDAC4, HDAC8, HEPACAM, HERC2, HEXA, HEXB, HEXIM1, HFE, HFM1, HGD, HGF, HGSNAT, HIBCH, HIRA, HK1, HLA-A, HLA-B, HLA-C, HLA-DPB1, HLA-DQA1, HLA-DQB1, HLA-DRB1, HLA-DRB5, HLA-G, HMBS, HMCN1, HMGA1, HMGCL, HMGCR, HMGCS2, HMMR, HMX1, HNF1A, HNF1B, HNMT, HNRNPDL, HNRNPU, HOGA1, HOXA1, HOXB1, HPD, HPGD, HPS1, HPS3, HPS4, HPS5, HPSE2, HR, HRAS, HRG, HS1BP3, HS6ST1, HSD11B1, HSD17B4, HSD3B7, HSPA4L, HSPB1, HSPB3, HSPD1, HSPG2, HTR2A, HTR5A, HTT, HUWE1, HYCC1, HYDIN, IARS2, ICAM1, ICOS, IDH2, IDUA, IER3IP1, IFIH1, IFITM3, IFITM5, IFNAR2, IFNG, IFNGR1, IFNL3, IFRD1, IFT122, IFT140, IFT54, IFT80, IGF2R, IGFALS, IGFBP7, IGHMBP2, IGSF1, IGSF10, IGSF3, IHH, IKBKB, IKZF1, IL10RA, IL10RB, IL12RB1, IL13, IL17RA, IL17RC, IL17RD, IL18, IL1B, IL1RAPL1, IL1RN, IL2, IL21, IL23R, IL31RA, IL4R, IL6R, IL7R, ILDR1, IMPG1, IMPG2, INF2, ING1, INPP5F, INPPL1, INS, INSL3, INSR, INVS, IQCB1, IRAK3, IRF3, IRF4, IRF5, IRF6, IRF7, IRS2, IRX5, ISCU, ISG15, ITGA3, ITGA6, ITGA7, ITGA8, ITGAM, ITGB2, ITGB3, ITGB4, ITGB6, ITIH4, ITPA, ITPR1, ITPR2, ITPR3, IYD, JAG1, JAGN1, JAK2, JAM3, JMJD8, JPH2, JPH3, JUP, KALRN, KANK1, KANK2, KANSL1, KAT6B, KATNB1, KBTBD13, KCNA1, KCNA2, KCNA5, KCNE1, KCNH1, KCNH2, KCNH5, KCNJ11, KCNJ13, KCNJ5, KCNJ6, KCNK18, KCNK3, KCNK9, KCNMA1, KCNN4, KCNQ1, KCNQ2, KCNT1, KCNV2, KCTD1, KCTD17, KCTD7, KDM1A, KDM5C, KDM6A, KDR, KDSR, KERA, KHDC3L, KHK, KIAA0319, KIAA0586, KIAA1549, KIF14, KIF1A, KIF1C, KIF21A, KIF22, KIF4A, KIF5C, KIF7, KIFBP, KIR3DL1, KIR3DL2, KIRREL3, KISS1, KIT, KIZ, KL, KLF1, KLF11, KLHL10, KLHL3, KLHL40, KLK1, KLK4, KLKB1, KMT2A, KNG1, KNL1, KPTN, KRAS, KRIT1, KRT1, KRT10, KRT12, KRT13, KRT14, KRT16, KRT18, KRT19, KRT2, KRT25, KRT3, KRT4, KRT5, KRT6A, KRT6B, KRT6C, KRT71, KRT74, KRT75, KRT8, KRT81, KRT83, KRT86, KRT9, KYNU, L2HGDH, LAMA1, LAMA2, LAMA3, LAMA4, LAMB1, LAMB3, LAMC1, LAMC2, LAMC3, LAMP2, LARGE1, LARP7, LARS1, LARS2, LAT2, LBR, LCA5, LCT, LDB3, LDHA, LDHB, LDLR, LDLRAD2, LEPR, LEPROT, LFNG, LGI1, LGR4, LHCGR, LHX1, LHX3, LHX4, LIAT1, LIFR, LIG1, LIMK1, LINGO1, LINS1, LIPA, LIPC, LIPF, LIPH, LIPI, LIPN, LIPT1, LLGL1, LMAN1, LMBRD1, LMF1, LMNA, LMNB1, LMNB2, LMO1, LMO2, LMX1B, LONP1, LOXHD1, LOXL1, LPA, LPIN1, LPL, LPP, LRAT, LRIG1, LRIG2, LRIT3, LRP2, LRP4, LRP5, LRP6, LRP8, LRPAP1, LRPPRC, LRRC8A, LRRK2, LSS, LTA, LTBP2, LTBP4, LYRM4, LZTR1, LZTS1, MAB21L2, MAD1L1, MAF, MAGEL2, MAGI1, MAGI2, MAK, MAML2, MAN1B1, MANBA, MAP2K2, MAP3K1, MAP4K2, MAPK8IP1, MAPT, MARVELD2, MASP1, MASP2, MASTL, MAT1A, MATN3, MATR3, MAX, MAZ, MBD1, MBL2, MBP, MC1R, MC2R, MC3R, MCC, MCCC1, MCCC2, MCM4, MCM8, MCM9, MCPH1, MDGA2, MECOM, MED13L, MED17, MED23, MEF2A, MEFV, MEGF10, MEGF8, MELTF, MEN1, MEOX2, MESP2, MET, MFAP5, MFHAS1, MFN2, MFRP, MFSD8, MGME1, MGP, MINDY4, MIP, MIPEP, MLH1, MLH3, MLLT10, MLPH, MLYCD, MMACHC, MMADHC, MME, MMP1, MMP13, MMP14, MMP19, MMP2, MMP20, MMP3, MMP8, MMP9, MMUT, MOCS1, MOCS2, MOG, MOGS, MORC2, MOSMO, MPC1, MPDU1, MPDZ, MPL, MR1, MRAP2, MRS2, MRTO4, MSH2, MSH3, MSR1, MSRA, MSX1, MSX2, MTAP, MTCH1, MTFMT, MTHFD1, MTHFR, MTMR10, MTMR9, MTO1, MTOR, MTPAP, MTR, MTRR, MTTP, MUC1, MUC5AC, MUC5B, MUC7, MUSK, MVD, MXI1, MYBPC1, MYBPC3, MYEF2, MYH11, MYH14, MYH2, MYH3, MYH6, MYH7, MYH8, MYH9, MYL3, MYLK, MYO15A, MYO18B, MYO19, MYO1E, MYO3A, MYO5A, MYO5B, MYO6, MYO7A, MYO9B, MYOC, MYOT, MYPN, MYT1L, NAA16, NAGA, NAGLU, NAGS, NALCN, NANOS1, NANOS3, NAT2, NAT8, NBAS, NBEAL2, NBN, NBPF10, NBPF11, NBPF12, NBPF20, NCF1, NCF4, NCOA4, NDE1, NDST1, NDUFA10, NDUFAF2, NDUFAF4, NDUFAF6, NDUFB3, NDUFS2, NDUFS4, NDUFS7, NDUFV1, NDUFV2, NEB, NECTIN1, NECTIN4, NEFH, NEFL, NEK1, NEK2, NEK9, NEUROD1, NEXN, NF1, NF2, NFKB1, NFKB2, NFKBIA, NFKBIL1, NFU1, NHLRC1, NID2, NIN, NINJ1, NIPA1, NIPA2, NIPAL4, NKX2-5, NKX3-2, NLGN1, NLGN3, NLGN4X, NLRC4, NLRP1, NLRP12, NLRP3, NME8, NNT, NOBOX, NODAL, NOL8, NOMO1, NOP16, NOP56, NOS3, NOTCH1, NOTCH2, NOTCH3, NPAP1, NPC1, NPHP1, NPHP3, NPHP4, NPHS1, NPHS2, NPR2, NPSR1, NQO1, NQO2, NR2E3, NR3C2, NR5A1, NRCAM, NRG1, NRROS, NRXN2, NRXN3, NSD1, NSDHL, NSUN2, NT5C2, NT5E, NTNG1, NTRK1, NTRK2, NUBPL, NUMA1, NUP155, NUP214, NUP62, OAS1, OAT, OBSL1, OCA2, ODAD1, ODAD2, ODAD3, ODC1, OGDH, OGG1, OGN, OPA1, OPA3, OPLAH, OPTN, OR2J3, ORAI1, ORC4, OSMR, OTOA, OTOF, OTOG, OTOGL, OTUD7A, OXTR, P2RX2, P2RX6, P2RY12, P3H1, P3H2, PACRG, PACS1, PAH, PALB2, PALLD, PANK2, PAPOLG, PAPSS2, PAX1, PAX3, PAX4, PAX5, PAX6, PAX7, PAX9, PAXIP1, PBX1, PCBD1, PCCA, PCDH15, PCK1, PCK2, PCLO, PCM1, PCNT, PCNX4, PCSK1, PCSK9, PDCD1, PDCD2, PDCD6, PDE11A, PDE3A, PDE4D, PDE6B, PDE6C, PDE6H, PDE8B, PDGFB, PDGFRA, PDGFRL, PDHB, PDHX, PDK3, PDLIM4, PDLIM7, PDP1, PDZD7, PEMT, PER2, PEX1, PEX10, PEX16, PEX2, PEX5, PEX6, PFKL, PFKM, PGM3, PGR, PHC1, PHF11, PHGDH, PHIP, PHKG2, PHYH, PHYKPL, PI4KA, PICALM, PIEZO1, PIEZO2, PIGA, PIGN, PIGO, PIGT, PIK3R1, PIK3R2, PIK3R5, PIKFYVE, PINK1, PIP5K1C, PITPNM3, PITX1, PKD1, PKD2, PKHD1, PKLR, PKP1, PLA2G4A, PLA2G5, PLA2G6, PLA2G7, PLAT, PLCB1, PLCB2, PLCB4, PLCD1, PLCE1, PLCG2, PLD3, PLEC, PLEKHA1, PLEKHG2, PLEKHG5, PLG, PLIN1, PLK4, PLOD1, PLOD2, PLOD3, PML, PMP22, PMS2, PMVK, PNLIP, PNPLA1, PNPLA2, PNPLA6, PNPO, PNPT1, POC1B, POF1B, POFUT1, POGLUT1, POGZ, POLE, POLH, POLQ, POLR1A, POLR1G, POLR3B, POMC, POMGNT1, POMGNT2, POMT1, POMT2, PON1, POR, POU3F4, POU6F2, PPARG, PPARGC1B, PPP1R3A, PPP1R3B, PPP2R1B, PPP2R2B, PPT1, PRAG1, PRAME, PRCD, PRDM12, PRDM16, PRDM5, PRDM8, PRF1, PRG2, PRG4, PRICKLE1, PRICKLE2, PRIMPOL, PRKACG, PRKAG2, PRKAG3, PRKCA, PRKCD, PRKCG, PRKCH, PRKD2, PRKDC, PRKG1, PRKN, PRNP, PROC, PRODH, PROKR2, PROM1, PROP1, PROS1, PROZ, PRPF31, PRPF4, PRPH2, PRRT2, PRSS1, PRSS12, PRSS56, PRX, PSAT1, PSEN1, PSEN2, PSMA6, PSPH, PTCH1, PTCH2, PTCHD1, PTEN, PTF1A, PTGER2, PTGIS, PTH, PTPN12, PTPN14, PTPN22, PTPRC, PTPRF, PTPRJ, PTPRO, PTPRQ, PTPRR, PTPRU, PTPRZ1, PUS10, PXDN, PXMP2, PYCR1, PYCR2, PYGL, QDPR, QPRT, RAB29, RAB3GAP1, RAC2, RAD50, RAD51C, RAG1, RAI1, RANBP2, RAPGEF4, RARA, RARS1, RARS2, RASA2, RASGRP2, RASSF1, RB1CC1, RBFOX2, RBFOX3, RBM15, RBM20, RBMX, RBP3, RBPJ, RCBTB1, RECQL4, REEP1, RELN, REN, RET, RETN, RFT1, RFX5, RFX6, RFXAP, RGR, RGS9, RGS9BP, RHBDF2, RHD, RIGI, RIMS1, RIN2, RIPK4, RIPOR2, RIT1, RLBP1, RMND1, RNASEL, RNF125, RNF168, RNF212, RNF213, RNF216, RNF4, ROGDI, ROM1, ROR2, RP1, RP1L1, RPGRIP1L, RPL10, RPL11, RPS14, RPS26, RPS29, RPSA, RRAS2, RRM2B, RSPH14, RSPH4A, RSPO4, RTEL1, RTN4IP1, RTTN, RUBCN, RUNX1, RXFP2, RXRB, RYR1, RYR2, RYR3, SACK1G, SACK1H, SACS, SAG, SALL1, SALL4, SAMD9, SANBR, SARDH, SARS2, SASS6, SATB2, SBF1, SBF2, SC5D, SCARB1, SCARB2, SCARF2, SCN10A, SCN11A, SCN1A, SCN1B, SCN2A, SCN3B, SCN4A, SCN5A, SCN8A, SCN9A, SCNN1A, SCNN1B, SCO2, SCP2, SDC3, SDCCAG8, SDHA, SDHAF1, SDHB, SEC14L3, SEC23A, SEC23B, SEC24D, SEC63, SELENON, SELP, SEMA3A, SEMA3E, SEMA7A, SEPSECS, SERPINA3, SERPINA6, SERPINB10, SERPINB2, SERPINB6, SERPINB7, SERPINC1, SERPINF1, SERPING1, SERPINH1, SETBP1, SETX, SEZ6L2, SF3B1, SF3B4, SFTPA1, SFTPA2, SFTPB, SFTPC, SFXN4, SGCA, SGCD, SGCG, SGO1, SGSH, SGSM2, SH2B1, SH2B3, SH3BP2, SH3GL1, SH3PXD2B, SH3TC2, SHANK1, SHANK2, SHANK3, SHH, SHROOM4, SI, SIAE, SIGMAR1, SIK1, SIL1, SIMC1, SIPA1L2, SIX3, SIX5, SIX6, SKI, SKIC2, SKIC3, SLC10A2, SLC11A1, SLC11A2, SLC12A1, SLC12A3, SLC12A5, SLC12A6, SLC14A1, SLC16A1, SLC16A12, SLC16A2, SLC17A3, SLC17A5, SLC17A9, SLC19A1, SLC19A2, SLC19A3, SLC1A1, SLC1A3, SLC1A4, SLC20A2, SLC22A12, SLC22A4, SLC22A5, SLC24A1, SLC24A4, SLC24A5, SLC25A1, SLC25A12, SLC25A13, SLC25A15, SLC25A19, SLC25A38, SLC25A4, SLC25A46, SLC26A1, SLC26A2, SLC26A3, SLC29A3, SLC2A1, SLC2A9, SLC30A2, SLC33A1, SLC34A2, SLC34A3, SLC35A1, SLC35G5, SLC36A2, SLC37A4, SLC38A8, SLC39A13, SLC39A4, SLC39A5, SLC39A8, SLC3A1, SLC40A1, SLC45A2, SLC46A1, SLC47A2, SLC49A4, SLC4A11, SLC4A4, SLC51A, SLC52A1, SLC52A2, SLC52A3, SLC5A10, SLC5A11, SLC67A1, SLC6A1, SLC6A19, SLC6A2, SLC6A20, SLC6A5, SLC6A8, SLC7A14, SLC7A7, SLC7A8, SLC7A9, SLC9A1, SLC9A9, SLCO1B1, SLCO1B3, SLITRK6, SLTM, SLX4, SMAD3, SMAD7, SMARCA2, SMARCA4, SMARCAD1, SMARCE1, SMC3, SMCHD1, SMO, SMOX, SMPD1, SMYD4, SNAP25, SNAP29, SNCB, SNIP1, SNRNP200, SNX22, SOAT1, SOBP, SOD3, SORD, SORL1, SORT1, SOS2, SOX10, SOX7, SOX9, SP110, SP7, SPAG1, SPARC, SPART, SPATA7, SPECC1L, SPEG, SPG11, SPG7, SPINK5, SPPL2C, SPRED1, SPRTN, SPTA1, SPTAN1, SPTB, SPTBN2, SPTLC2, SQSTM1, SRC, SRCAP, SRD5A2, SRGAP1, SSTR5, ST14, ST3GAL3, ST8SIA2, STAC3, STAG3, STAR, STAT1, STAT4, STH, STIL, STING1, STK11, STOX1, STRADA, STRC, STRN3, STT3A, STT3B, STX16, STX1A, STXBP2, SUFU, SUGCT, SUMF1, SUMO4, SUOX, SUSD3, SYN1, SYN2, SYNE1, SYNE2, SYNE4, SYNGAP1, SYNJ1, SYNRG, TAB2, TACR3, TADA2A, TAF4B, TAL1, TAOK2, TAP2, TAS2R16, TAS2R38, TBC1D24, TBC1D4, TBK1, TBL2, TBP, TBX1, TBX15, TBX18, TBX19, TBX4, TBX5, TBX6, TBXA2R, TBXAS1, TBXT, TCF12, TCF3, TCF4, TCF7L1, TCIRG1, TCOF1, TCTN2, TDRD7, TEAD1, TECPR2, TECTA, TEK, TENM3, TENM4, TET2, TEX11, TF, TFE3, TFG, TFR2, TG, TGDS, TGFB1, TGFBR1, TGFBR2, TGM1, TGM5, TGM6, TH, THAP7, THBS2, THOC6, THPO, TICAM1, TIMM23B, TIMP3, TIRAP, TJP2, TK2, TLCD3B, TLL1, TLR1, TLR2, TLR3, TLR5, TLR6, TMC1, TMC6, TMC8, TMEM127, TMEM165, TMEM191B, TMEM216, TMEM231, TMEM38B, TMEM43, TMEM67, TMEM80, TMIE, TMPRSS15, TMPRSS3, TMPRSS4, TMPRSS6, TNC, TNFRSF10B, TNFRSF11A, TNFRSF11B, TNFRSF13B, TNFRSF1A, TNFRSF4, TNFSF11, TNFSF14, TNK2, TNNI2, TNNT1, TNNT2, TNPO3, TNXB, TOP3B, TOR1A, TP53, TPCN2, TPH2, TPM1, TPMT, TPO, TPRN, TRAF3IP2, TRAPPC11, TRAPPC9, TRDN, TREH, TRH, TRIM33, TRIOBP, TRIP11, TRMT5, TRNT1, TRPA1, TRPC3, TRPC6, TRPM1, TRPM4, TRPM6, TRPM7, TRPS1, TRPV3, TRPV4, TSC1, TSEN2, TSEN34, TSFM, TSHB, TSHR, TSHZ1, TSPAN12, TSPYL1, TTBK2, TTC21B, TTC7A, TTI2, TTLL5, TTN, TTPA, TUB, TUBA1A, TUBA1B, TUBB, TUBB1, TUBB2A, TUBB2B, TUBB3, TUBB4A, TUBG1, TUBGCP5, TUBGCP6, TULP1, TXNRD2, TYK2, TYMP, TYRP1, UBR1, UCP1, UCP3, UFSP2, UGT2B17, ULK3, UMOD, UMPS, UNC13A, UNC13D, UNC45B, UNC93B1, UPB1, UQCC3, UROC1, USB1, USF1, USH1C, USH2A, USP31, USP34, USP35, USP46, USP48, USP8, UVSSA, VAMP1, VARS1, VARS2, VCAM1, VCAN, VCL, VCP, VCX, VDR, VEGFA, VEGFC, VNN1, VPS11, VPS13A, VPS13B, VPS13C, VPS33B, VPS35, VPS37A, VPS53, VPS54, VRK1, VRK2, VSIG2, VSX1, VWF, WASHC4, WDR11, WDR19, WDR35, WDR48, WDR53, WDR62, WDR72, WDR73, WDR81, WFS1, WHRN, WIPF1, WNK1, WNT10A, WNT10B, WRN, WT1, WWC1, WWOX, WWTR1, XBP1, XDH, XPA, XPC, XPNPEP2, XRCC4, YPEL1, ZDHHC19, ZFAT, ZFHX3, ZFHX4, ZFP57, ZFPM2, ZFR, ZFYVE26, ZFYVE27, ZG16, ZMPSTE24, ZMYND10, ZMYND11, ZNF141, ZNF276, ZNF280B, ZNF335, ZNF365, ZNF408, ZNF423, ZNF469, ZNF592, ZNF750, ZP1

Column: MGG3-6-739-s003.xlsx-Step2_1_Proband_IV4-Gene
Caption: 420 (one X‐linked and 419 autosomal) variants in common were obtained (Supporting Information Table **S2**)  Click here for additional data file
Genes (608): A2M, ABCA1, ABCD1, ACACA, ACADSB, ACHE, ACP6, ACSL6, ACTG2, ADAM9, ADAMTS10, ADAMTS17, ADAMTS2, ADAMTSL2, ADAMTSL4, ADAP2, ADRB2, AFP, AGBL1, AHI1, AK1, AK2, AKAP10, AKR1C2, AKR1D1, ALDH18A1, ALG1, ALG11, ALG6, ALOX12B, AMBN, AMH, AMPD3, ANK1, ANK2, ANKK1, ANKRD26, ANKS6, ANXA5, AP3B1, APOB, APOL4, APTX, AQP7, AR, ARHGAP26, ARHGEF10, ARID3B, ARL13B, ARSA, ASB10, ASCL1, ASL, ASNS, ASPM, ASPN, ATG16L1, ATN1, ATP2C1, ATP6V0A4, ATXN1, ATXN3, AURKC, AVPR1A, B3GAT3, BBS9, BCR, BFSP2, BLM, BLVRA, BMPER, BMPR1A, BMS1, BOLA3, BRAT1, BSND, C17orf107, C19orf12, C6, C7, CACNA1A, CACNA1B, CACNA1C, CACNA1H, CACNB2, CALM1, CARD14, CATSPER1, CAVIN1, CBX2, CC2D2A, CCDC40, CCDC78, CCL5, CCR5, CD244, CD44, CDAN1, CDH15, CDH3, CDKN2A, CDON, CENPF, CEP152, CEP20, CEP290, CES1, CFH, CFHR4, CFTR, CHAMP1, CHD7, CHEK2, CHN1, CHRNA7, CHRNB2, CHSY1, CISD2, CLCN2, CLDN23, CLTCL1, CLU, CNTN3, CNTN5, COL18A1, COL2A1, COL4A4, COL6A2, COL6A3, COL8A2, COLQ, COMP, CPLANE1, CPS1, CR1, CRB2, CRBN, CRYBB2, CSH1, CST3, CTDSP2, CTLA4, CTSF, CUL7, CYP11B1, CYP21A2, CYP26B1, CYP2A6, CYP2D6, DAZL, DCHS1, DCXR, DDX11, DEPDC5, DHCR24, DHFR, DLAT, DLEC1, DMRT1, DNAH5, DNAH9, DNAI1, DNAJB2, DNM1, DPM2, DPY19L2, DRC1, DRD2, DRD4, DSPP, DSTYK, DUOXA2, DVL1, DYNC2H1, DYNC2I2, EEF1A2, EFHC1, ELP4, ENAM, EPB41, EPCAM, ERF, ESCO2, ESPN, F11, F13B, F5, FAH, FANCA, FANCC, FANCD2, FAT4, FBN1, FBXL4, FBXW7, FCGR1A, FCGR3A, FDFT1, FERMT3, FGFR3, FGFR4, FKBP14, FKBP6, FLG, FLNC, FMN2, FOXE1, FOXG1, FRAS1, FREM1, FUT3, FZD6, FZD9, GAA, GABRA6, GABRG2, GALC, GATA6, GBA2, GCK, GCLC, GCM2, GCNT2, GCSAM, GFI1, GGT1, GGTLC2, GHRHR, GJA5, GJB2, GLDC, GLIS2, GLIS3, GLRB, GLUD1, GLYAT, GNAQ, GNS, GP6, GPC3, GPX1, GRID2, GSN, GSR, GUSB, GYPB, GYS2, HBG1, HEPACAM, HERC2, HGSNAT, HK1, HLA-A, HLA-B, HLA-C, HLA-DQA1, HLA-DQB1, HLA-DRB1, HLA-DRB5, HMCN1, HMMR, HNF1A, HOGA1, HPS4, HPS6, HSPB1, HYCC1, HYDIN, IBA57, IFIH1, IFRD1, IFT140, IFT172, IFT54, IGSF1, IGSF10, IGSF3, IMPG1, IRS1, ITGA2, ITGA7, ITGA8, ITGB4, JPH3, KALRN, KCNA1, KCNC3, KCND3, KCNH2, KCNQ2, KCTD7, KIAA0319, KIF14, KIF1A, KIF22, KIFBP, KIR3DL1, KLF11, KNG1, KRT18, KRT2, KRT3, KRT4, KRT6A, KRT6B, KRT6C, KRT9, LAMA1, LAMC2, LAMC3, LARGE1, LBR, LEP, LFNG, LHX1, LIAT1, LIG4, LIPE, LPA, LPAR6, LRP5, LRPPRC, LRRC8A, LRRK2, LTBP3, LTBP4, LZTS1, MAGI1, MAP3K1, MAP4K2, MARS2, MCC, MCM6, MECOM, MED17, MEF2A, MEF2C, MEFV, MEOX2, MFHAS1, MIP, MLPH, MMP8, MNT, MPL, MRAP, MRPS16, MRTFA, MSH6, MSR1, MTMR10, MTR, MUC15, MUC5B, MVP, MYH6, MYH8, MYLK, MYO5B, MYO6, MYO9B, MYOT, NBPF10, NBPF11, NBPF12, NBPF20, NCF1, NCR3, NDUFA11, NDUFA9, NDUFS2, NDUFV1, NEB, NECTIN1, NEFH, NEK9, NID2, NIN, NLGN1, NLGN4X, NNT, NODAL, NOMO1, NOP16, NOTCH2, NQO2, NRG1, NRXN1, NRXN2, NSD1, NSUN2, NUMA1, NUP155, OAS1, OCA2, OTOA, OXCT1, P2RX2, PANK2, PAPSS2, PAX3, PAX4, PAX6, PCCB, PCDH15, PCM1, PCNT, PCNX4, PCSK9, PDE11A, PDE4D, PDE8B, PDHX, PDLIM4, PDX1, PDXDC1, PET100, PEX5, PEX7, PHC1, PHOX2B, PI4KA, PIEZO2, PIGA, PIGN, PIK3CD, PKD1, PKD2, PKLR, PLA2G4A, PLEKHG4, PLPPR2, PNPLA6, POC1B, POFUT1, POLE, POLR1C, POMGNT2, POU3F4, POU6F2, PPARGC1B, PPIB, PPM1B, PPP1R3A, PPP2R2B, PRDM8, PRG4, PRKG1, PRSS1, PTEN, PTPN12, PTPRQ, PURA, QDPR, RAB23, RAD21, RAI1, RANBP2, RB1, RBFOX2, RBFOX3, RBM10, RBM20, RBMX, RELN, RGS9, RIPOR2, RLBP1, RMND1, RNF212, ROR2, RP1L1, RPL26, RSPH14, RTTN, RUNX1, RXRA, RXYLT1, RYR1, RYR3, SACK1G, SANBR, SCARF2, SCN4B, SCYL1, SDHA, SEC14L3, SELE, SEMA4A, SEPSECS, SERPINA3, SERPINB6, SETD5, SETX, SEZ6L2, SFTPA1, SGCB, SGSM2, SHANK1, SHANK3, SHROOM4, SIGMAR1, SIPA1L2, SLC11A1, SLC12A1, SLC14A1, SLC1A2, SLC1A3, SLC25A1, SLC25A4, SLC26A2, SLC35G5, SLC36A2, SLC47A2, SLC4A1, SLC4A11, SLC52A3, SLC67A1, SLC6A19, SLC6A8, SLITRK6, SMAD6, SMAD7, SMCHD1, SMPD1, SMYD4, SNRNP200, SNX33, SORD, SORL1, SORT1, SOS2, SOX17, SOX7, SPINK5, SPN, SPTAN1, SPTBN2, STAC3, STAG3, STXBP2, SUGCT, SURF1, SYCP3, SYN2, SYNE1, SYNE2, TAF1, TBP, TBX4, TBX6, TCTN3, TERT, THOC6, TJP2, TK2, TLL1, TLR1, TLR5, TMC6, TMEM127, TMLHE, TNC, TNXB, TOP3B, TPCN2, TPM2, TPRN, TRIM37, TRIOBP, TRPS1, TRPV4, TSEN2, TSPEAR, TTC7A, TTN, TUBB2A, TUBB2B, TUBGCP6, TUSC3, UMPS, UNC13A, UNC93B1, USP9Y, VARS1, VCAN, VCL, VCX, VHL, VPS11, VPS35, VPS37A, VWF, WDR62, WFS1, WNK4, WWC1, XPR1, ZDHHC15, ZDHHC19, ZFAT, ZFHX3, ZFHX4, ZFYVE26, ZIC2, ZNF335, ZNF423, ZNF469

Column: MGG3-6-739-s003.xlsx-Step2_2_Proband_s_cousin_IV2-Gene
Caption: 420 (one X‐linked and 419 autosomal) variants in common were obtained (Supporting Information Table **S2**)  Click here for additional data file
Genes (642): A2M, AARS1, ABCD1, ABCD3, ABHD12, ABHD5, ACADL, ACADS, ACP6, ACTG1, ADA, ADAMTS13, ADAMTS17, ADAMTS2, ADAMTSL2, ADCY1, ADCY10, ADD3, ADGRA3, ADRB2, AGBL1, AGPAT2, AGPS, AGTR1, AGXT, AK2, AKR1D1, ALB, ALDOB, ALG1, ALMS1, ALOX12B, ALOX5AP, ALS2, AMPD3, ANK3, ANKK1, ANKLE2, ANKS6, ANO5, ANTXR1, ANXA5, AP3B1, AP4E1, APCS, APOA2, APOB, APOL2, APTX, AQP7, AR, ARHGEF10, ARNT2, ARVCF, ASCL1, ASL, ASNS, ASPN, ASPNAT, ATN1, ATP5F1A, ATP6V0A4, ATP6V1B1, ATXN1, ATXN3, ATXN7, AURKC, AXIN2, B3GAT3, B3GNT2, B4GAT1, BAG3, BANK1, BAP1, BAX, BCR, BEAN1, BHLHA9, BICD2, BLM, BRCA1, BRF1, C5, CACNA1B, CACNA1H, CACNB2, CAD, CATSPER1, CC2D1A, CCDC28B, CCDC40, CCR5, CD207, CD244, CD36, CD44, CDH13, CDH23, CDK5RAP2, CDON, CEBPA, CENPP, CEP152, CFAP298, CFB, CFD, CFHR5, CFTR, CHD1L, CHRNA3, CHRNA7, CLMP, CLU, CMPK1, COL10A1, COL13A1, COL17A1, COL18A1, COL27A1, COL4A1, COL4A4, COL4A5, COL5A1, COL5A2, COL7A1, COL8A2, COL9A1, COL9A3, COQ7, CORIN, CORO1A, CPN1, CPS1, CREBBP, CRLF1, CRYBB2, CSF1R, CSH1, CTDSP2, CTSB, CUBN, CWF19L1, CYP21A2, CYP2A6, CYP2B6, CYP2D6, DARS1, DCHS1, DCLRE1C, DDHD1, DDOST, DDR2, DDX11, DEAF1, DHCR7, DHFR, DIAPH2, DIP2B, DISC1, DKC1, DLEC1, DMPK, DNAAF1, DNAH11, DNAH5, DNAH9, DNMT1, DNMT3A, DOCK6, DPM2, DRD2, DSC3, DSPP, DTNA, DUOXA1, DYNC2H1, DYNC2I2, DYRK1A, EDNRA, EEF1A2, EHMT1, EIF4A3, EIF4G1, EPG5, EPHA2, EPHB2, EPRS1, EPS8, ERCC1, ESPN, EXOSC8, FAM111B, FAM193B, FAM50A, FANCD2, FASN, FBN1, FCGR1A, FCGR3A, FCGR3B, FDFT1, FERMT1, FFAR4, FGFR2, FGFR3, FGFR4, FIG4, FKBP10, FLG, FLII, FLNC, FLT4, FMN2, FOXC1, FOXE1, FOXP1, FOXP2, FRAS1, FREM1, FREM2, FSCN2, FUT1, FUT3, FUT6, FUZ, FZD9, GAA, GABRA6, GATA3, GBA1, GCDH, GCSH, GFI1, GFI1B, GGT1, GIGYF2, GJB2, GNAI3, GNAQ, GNAS, GNS, GOLGA5, GOLGA6D, GPC3, GPI, GPX1, GRHL2, GRHL3, GRID2, GRIN1, GRM1, GRM6, GUSB, GYS1, H6PD, HACD1, HBG1, HBG2, HERC2, HFM1, HK1, HLA-A, HLA-B, HLA-C, HLA-DQA1, HLA-DQB1, HLA-DRB1, HLA-DRB5, HMGCS2, HNMT, HPS3, HR, HS6ST1, HSD17B4, HSPB1, HSPD1, HSPG2, HTT, HYDIN, ICAM1, IER3IP1, IFIH1, IFT122, IFT54, IGHMBP2, IGSF1, IGSF10, IGSF3, IL17RA, IL1B, IL23R, IL4R, INPPL1, INSR, IRF4, IRS2, ITGA7, ITGAM, ITGB2, JAG1, JPH3, KCNH1, KCNQ1, KCTD1, KCTD7, KDM1A, KIAA1549, KIF1A, KIF21A, KIF22, KIF5C, KIFBP, KIR3DL1, KIT, KIZ, KMT2A, KRT10, KRT18, KRT2, KRT3, KRT4, KRT6A, KRT6B, KRT6C, KRT75, KRT8, KRT9, KYNU, LAMB1, LAMC3, LARP7, LARS1, LAT2, LFNG, LHX1, LIAT1, LIMK1, LMAN1, LONP1, LPA, LRAT, LRP2, LRP5, LRP8, LRPAP1, LRPPRC, LRRC8A, LTBP4, MAF, MAGI1, MAML2, MAP3K1, MAPK8IP1, MCC, MCCC2, MCM4, MDGA2, MECOM, MED17, MED23, MEF2A, MEGF8, MEOX2, MFRP, MFSD8, MINDY4, MIP, MIPEP, MLH1, MLH3, MLYCD, MMP20, MMP8, MOCS1, MPDZ, MPL, MSH2, MSH3, MTCH1, MTFMT, MTPAP, MUC5B, MYH3, MYH6, MYH8, MYL3, MYO15A, MYO1E, MYO5B, MYO6, MYOT, NANOS1, NAT8, NBPF10, NBPF11, NBPF12, NBPF20, NCF1, NDUFB3, NDUFS2, NDUFV1, NDUFV2, NEB, NECTIN1, NECTIN4, NEFH, NIPA2, NLGN3, NLRP1, NNT, NOL8, NOMO1, NOP16, NOTCH1, NOTCH2, NPHP4, NPHS1, NR3C2, NSD1, NT5E, NUMA1, NUP62, OBSL1, ODAD3, OGN, OPA1, OPTN, OSMR, OTOA, OTOGL, P3H1, P3H2, PACRG, PAH, PANK2, PAPSS2, PAX3, PAX4, PAX6, PCNT, PCNX4, PDE4D, PDE6B, PDE8B, PDGFB, PDLIM4, PEX5, PHC1, PI4KA, PIEZO1, PIGA, PKD1, PKHD1, PLA2G4A, PLA2G7, PLAT, PLEC, PLK4, PLOD3, PMS2, PNPLA6, PNPT1, POLE, POLH, POLR3B, POMGNT2, PPP1R3B, PPP2R1B, PPP2R2B, PRDM16, PRG4, PRKACG, PRKCA, PRKDC, PRKG1, PRKN, PRNP, PROM1, PRPF31, PRSS1, PSPH, PTCH2, PTPN14, PTPRQ, PYCR2, RAD51C, RAI1, RARA, RBFOX2, RBFOX3, RBMX, RBP3, RBPJ, RET, RETN, RFX6, RHBDF2, RIN2, RLBP1, RMND1, RNF212, RNF213, RP1L1, RPS29, RPSA, RSPH14, RUBCN, RYR1, RYR3, SBF2, SCARF2, SCN2A, SCN8A, SCNN1A, SDHA, SEC14L3, SEC23B, SEC24D, SELENON, SEMA7A, SEPSECS, SERPINA3, SERPING1, SETX, SEZ6L2, SF3B4, SFTPA1, SGSH, SH2B1, SHANK1, SHANK2, SHH, SHROOM4, SIAE, SIMC1, SKI, SLC11A1, SLC12A1, SLC17A5, SLC19A3, SLC20A2, SLC25A1, SLC26A1, SLC26A2, SLC26A3, SLC35G5, SLC3A1, SLC4A11, SLC4A4, SLC52A3, SLC5A10, SLC67A1, SLC6A8, SLC7A14, SMAD7, SMARCA2, SMPD1, SNRNP200, SORD, SORL1, SORT1, SOX7, SPEG, SPG11, SPINK5, SPPL2C, SPTA1, SPTB, SSTR5, STAC3, STAG3, STAT4, STK11, STT3A, STXBP2, SUGCT, SUOX, SYNE1, SYNE2, TAF4B, TBC1D24, TBP, TBX4, TCF3, TET2, TFE3, TFR2, TG, TGDS, TGM5, THOC6, TMC1, TMEM127, TNXB, TRDN, TREH, TRIOBP, TRPM4, TRPM6, TRPS1, TRPV3, TSC1, TSEN34, TSHZ1, TTC7A, TTN, TUBB, TUBB2B, TUBG1, TYK2, TYRP1, UGT2B17, USB1, USH2A, USP34, USP8, VCAN, VCL, VCX, VPS11, VPS37A, VPS54, VRK1, VSIG2, VWF, WDR62, WDR72, WIPF1, WNK1, WNT10A, WWC1, WWOX, XPC, XRCC4, ZFHX3, ZFHX4, ZFP57, ZMYND10, ZNF141, ZNF276, ZNF423, ZNF469
